Gene lists read by software from the paper's tables and supplementary files (Rummagene). Names were converted to human gene symbols, whatever the organism studied; row order is not kept.

Genes (42): SLC6A14, GUCA2B, CHI3L1, IDO1, PHLPP2, AQP8, DUOX2, REG4, S100A8, S100A9, CXCL1, CXCL8, VNN1, MMP10, HMGCS2, SELP, TSPAN7, MMP12, SLC26A2, REG1A, PI3, TRPM6, MMP7, TNIP3, UGT2A3, CAPN13, PCK1, AQP9, CWH43, ABCG2, CHP2, CXCL9, REG3A, MMP1, CLDN8, IL1B, CXCL11, LCN2, DUOXA2, REG1B, DMBT1, MMP3
Column: EMIDDT-25-9-710_SD1.pdf-0-Name

Genes (45): GREM1, SLC16A9, SOCS3, MZB1, BEST2, NCF2, CTSK, FPR1, DPP10, DHRS11, CKB, S100P, GBP5, SELL, IL33, CA1, TMEM37, LAX1, RUNDC3B, SLC17A4, MT1M, SGK2, MEP1A, GBA3, FMO5, S100A12, MMP9, HEPACAM2, RHOU, FCRL5, AKAP19, NOS2, PBLD, DEFA5, PIM2, IL1RN, HHLA2, ENTPD5, CXCL10, VIPR1, ANO5, SERPINB5, CDHR1, TCN1, CCL11
Column: EMIDDT-25-9-710_SD1.pdf-1-CXCL13

Genes (45): SLC30A10, BMP3, LRRC19, CLYBL, PECAM1, PPARG, CNGA1, CCL19, SELENBP1, PPARGC1A, CFI, EDN3, MT1F, CDH3, ASPHD2, CNTN3, CFB, LDHD, HSD17B2, GUCA2A, SAMD9L, TUBAL3, OLFM4, ACSF2, SERPINA3, KYNU, CCL18, PAQR5, MYEOV, CATSPERB, PDE6A, DERL3, KDELR3, ABCB1, C4BPA, C4BPB, ADH1C, ANKRD22, TIMP1, DAPP1, TMT1B, TFF1, GEM, PROK2, IGFBP5
Column: EMIDDT-25-9-710_SD1.pdf-2-DEFA6

Genes (45): ISX, CCL20, SCIN, MEP1B, SLC22A5, CXCL2, TDO2, CDKN2B, IGSF9, EDN1, CD27, ANK3, APOL1, PTPRR, AHCYL2, PLA1A, EXPH5, LAMP3, CXCL6, FGFR2, CD38, MT1G, STC1, GXYLT2, PADI2, CCR7, NHERF4, SCUBE2, NAAA, CXCL5, PKIB, GZMB, PTGDR, PNLIPRP2, MNDA, ARHGAP44, CXCL3, ABAT, ETFDH, BEST4, NAALADL1, PCSK1, CA7, SERPINB7, MAOA
Column: EMIDDT-25-9-710_SD1.pdf-3-PRR15

Genes (45): SLC4A4, TRIM22, NNMT, IL13RA2, HTRA1, C2, DEPDC7, AIM2, PLAU, VNN2, EFNA1, SPMIP4, CNKSR3, A1CF, GALNT12, SRGN, CD177, SPNS2, PRRX1, SLA, PDZK1IP1, IGFBP7, ADM, TAGAP, FMO4, PDPN, ZNF704, PLA2G12B, SLC3A1, GPR160, OLFML2B, SATB2, LTF, HPGD, ACVR1C, GZMK, CHRDL2, ANGPTL2, SPP1, CHAD, THY1, PIGZ, ANPEP, TNC, CHI3L2
Column: EMIDDT-25-9-710_SD1.pdf-4-BACE2

Genes (44): SLAMF7, CTHRC1, TREM1, PTGDS, BMAL2, C1orf210, COL4A1, MTMR11, LEAP2, GPX7, THBS2, TRIM29, AIFM3, GABRP, IFITM2, MS4A12, SELE, USP30, MCOLN2, FAP, SLC16A1, HCAR3, HAVCR1, CLDN1, NPY1R, C1R, ICAM1, P2RY1, DNAI4, HAPLN3, KLK10, BIRC3, PLEKHG6, SPAG4, GBP4, C3, TMED6, CYTIP, RHOH, FKBP11, PITX2, CYP2B6, XPNPEP2, SAMD13
Column: EMIDDT-25-9-710_SD1.pdf-5-SPINK4

Genes (45): ENG, ICOS, RAB31, TGM2, MGP, CDC25B, VAV3, GPX8, LYN, BGN, LY96, UBE2L6, ENTPD1, RAVER2, PLEK, ANXA1, SLC39A5, CD55, ECSCR, CALCRL, BANK1, SULF1, ABCA12, ZBP1, LRRC31, CD274, ABCA8, PLA2G2A, CRELD2, FCGR3B, VWF, THBD, GPR183, TMEM45A, CTSH, PCDH17, IFIT3, CASP1, SLC35G1, KLHL6, IFITM3, SOCS1, VLDLR, SAA2, LPCAT1
Column: EMIDDT-25-9-710_SD1.pdf-6-CSF3R

Genes (45): LRP8, VSIG1, PRAP1, RAMP3, RGS5, PLCD1, TMEM72, LIPG, RGCC, TINAG, GHR, COL5A2, ICAM2, ISG20, CXCR4, FOXQ1, PSMB9, CHST15, PXDN, ACKR4, CXCR2, PSAT1, IRAK3, MIER3, MSN, TMIGD1, CYP4X1, CPXM1, NID1, HCLS1, CD93, OSMR, SLC19A3, FDCSP, LILRB2, CASP5, MS4A1, MXRA5, DRAM1, COL1A1, GNA15, NPY, DEFB1, ACSL4, SLCO1B3
Column: EMIDDT-25-9-710_SD1.pdf-7-PTGS2

Genes (44): LYPD8, CYP3A4, IL24, KLHL5, IFI44, PRKG2, SUGCT, SLC7A11, TRIB2, CDH5, HEG1, SERPINB3, COL1A2, BCL2A1, FGR, SDR16C5, EPHX2, RPS6KA6, ART3, IL7R, TMEM158, GCNT2, CD79A, CA2, COL6A3, CHN1, CARD6, C1S, MT1H, RSPO3, DDIT4, IL1A, DSG3, CCL2, HSD3B2, LRRN2, FBN1, SRD5A3, CLDN2, TGFBI, CNNM2, PNOC, C2CD4A, SERPING1
Column: EMIDDT-25-9-710_SD1.pdf-8-PHLDA1

Genes (45): CYP2B6, TEX11, SLC51B, STOM, BRINP3, ROBO1, SCNN1B, PDE4B, NXPE4, CTLA4, TFPI2, CNTFR, CCL21, SAA1, FFAR2, ME1, CCDC3, B4GALNT2, PITPNC1, CCL24, AGT, ALDOB, EGFL6, CHST2, SLC23A1, SLC37A2, SLC7A5, COL15A1, SLC16A14, ELOVL5, COL12A1, THEMIS2, SLC38A4, THRB, SLC51A, STEAP4, TRIM40, S100A7, DEFB4A, CSF2RB, GBP1, TRHDE, SCD, CEMIP, TNFAIP6
Column: EMIDDT-25-9-710_SD1.pdf-9-KRT6B

Genes (19): SLC13A2, TWIST1, LAMA1, HSPB3, PFKFB3, WNT5A, PI15, OTOP2, CCL4, RGS1, KCND3, SFRP2, SERPINE1, APOBEC3B, G0S2, INHBA, LOXL2, OAS2, NPTX2
Column: EMIDDT-25-9-710_SD1.pdf-10-F2RL2

Genes (18): H3-3A, ACTR10, RPLP1, GNB2, TACC1, JMJD1C, CAPZA2, HSPH1, NINJ1, SERINC1, GBP2, RAB14, LIMS1, SQOR, LRP10, ISG15, LAMP1, CLTC
Column: EMIDDT-25-9-710_SD1.pdf-11-Gene

Genes (45): RPL21, BAX, COX6B1, RAB5C, PTEN, SPPL2A, PRDX1, PAK2, PARP14, NMT1, CCT6A, SELENOP, EIF1, IFT57, KLF6, BORCS7, BRD4, EIF4E2, SREK1, NR3C1, CAPN2, CHD4, STAT1, CALCOCO2, MRPL27, CTDNEP1, RSF1, MIER1, SYF2, DAZAP2, VDAC3, DNAJB14, UBE2I, BTG1, GABARAPL1, SMARCA5, COA4, RPL37A, RBPJ, DYNC1H1, PLSCR1, MACROH2A1, ARID1B, RPS15A, SETD5
Column: EMIDDT-25-9-710_SD1.pdf-12-C14orf119

Genes (45): BLVRB, RAN, EIF4G2, LAP3, ECE1, RPL27, ASAP1, CTDSP2, KMT2A, FBH1, METTL26, FAU, CMIP, AP3S1, VEGFA, PLIN3, LUZP1, NFAT5, POLR2G, POLR2F, UBL5, RPS3, SH3BGRL, CCT2, PPP1R12A, CDC50A, MARK3, COMMD4, RPS14, NDUFS4, RPL35, TNFSF10, CDC42SE1, RPL29, PABPC1, LARP7, UBA52, ATP5F1E, RPS15, RO60, RTF1, PRKAR1A, SLC39A1, TSPO, CHMP3
Column: EMIDDT-25-9-710_SD1.pdf-13-HMGN2

Genes (45): CRTAP, TXNL1, PSMA4, MCFD2, STUB1, PRDX5, CTNNA1, COX20, PBDC1, MYG1, SRSF9, RBM39, ABHD5, AHCYL1, CHD9, SHC1, TIMM13, BAD, COX8A, MAP1LC3B, ZCCHC17, ENG, ZFAND5, ZNF428, IFITM2, PTS, GTF2H5, CAST, SDHD, CLTB, ETS1, ITGB1BP1, PIN4, NUCLEOLIN, GSTO1, YWHAB, SLC75A1, ATP5MC3, PCM1, VPS29, RPS27, CHURC1, ANXA11, RPS21, GADD45GIP1
Column: EMIDDT-25-9-710_SD1.pdf-14-MVP

Genes (44): JAK1, MT-ND3, ZEB1, S100A16, HIF1A, MYO1C, WDR83OS, BZW1, IAH1, CTSA, HNRNPA1, RPL18, REV3L, PDE4DIP, DYNLT3, CIRBP, BRI3, TUBB4B, GUK1, TCEAL8, CCDC85B, LDLR, HACD3, OAT, TLE5, CSGALNACT2, CAPNS1, RPL41, MPZL1, ANXA6, PRDX6, PFDN5, SMIM7, COX4I1, RCN2, MT-CO2, PAFAH1B1, PCBP2, CTSL, CZIB, PRNP, HNRNPA0, RPS6, SNRPG
Column: EMIDDT-25-9-710_SD1.pdf-15-PGAM1

Genes (43): TJP1, SIVA1, PYURF, DEGS1, COX5B, RBFOX2, CBR1, TBCB, SRP9, MRPL41, SRSF6, MT-ND5, DESI2, CBX5, YME1L1, NOP53, UQCR11, SCAND1, MAGED2, IFI16, NDUFB9, PHPT1, PSMG2, SPTAN1, VAMP5, MPG, ADD1, GLT8D2, STMP1, RPL7A, PIM3, HEBP2, RCN1, C1orf21, CBX3, NDUFB8, PNRC2, GZMK, TNFAIP3, ELF2, MAP3K20, ICAM1, PPIB
Column: EMIDDT-25-9-710_SD1.pdf-16-HMGN1

Genes (45): ANXA1, WARS1, RPL36, MTCH1, LAMTOR4, CBX6, DDAH2, TMEM165, REEP3, RPL24, ARL6IP5, ALDH2, SRSF11, BHLHE40, RHOBTB3, TRIR, MT-ND2, AFF4, PHF14, AKR7A2, AHNAK, PRP4K, EIF5A, GSTP1, CNOT4, ARL6IP4, WSB1, PARVA, FNIP1, WWTR1, ATP5MF, CSNK1A1, ACTN4, MT-ND4, BDH2, GPX8, RPL8, RPL10, MIDN, RPL31, COX7C, RSRP1, FKBP1A, AP2S1, CCL4
Column: EMIDDT-25-9-710_SD1.pdf-17-ATP6V0E1

Genes (45): NEDD8, VKORC1, SCARB2, COMT, BNIP3L, GABARAPL2, FAAP20, HSP90AA1, MZT2B, SNX6, SSB, ELOC, FBLIM1, PDLIM2, PMEPA1, MACF1, TUBA1C, ATP5F1D, RPS28, SIGIRR, ISG20, TMEM98, CARHSP1, PFDN2, PPFIBP1, ID2, HEBP1, DDT, RBIS, FGFR1, ARF5, ENAH, ANKRD10, YBX1, NDFIP1, CISD1, PDIA3, MRFAP1, RNH1, PTGR1, NACA, RPL19, ATP6AP2, DYNLT1, RPL10A
Column: EMIDDT-25-9-710_SD1.pdf-18-PPP3CA

Genes (44): RPL37, DUT, NECTIN2, ST13, PARK7, APLP2, CNIH4, GRK5, SGCE, SAP18, HLA-A, ELOB, P4HA2, CYB5A, MT-ATP6, ARL3, GJA1, TXN, CLTA, GNG12, CTTN, MSN, NEXN, FCGRT, DYNC1I2, C1orf56, RPL7, EMP1, ERH, UQCRQ, ACTN1, ANTXR1, CSF1, TMEM50A, RPL13, TLN1, YWHAQ, PSMB9, RPS3A, RBM17, NDN, HNRNPA2B1, RPLP0, MT-ND1
Column: EMIDDT-25-9-710_SD1.pdf-19-C4orf48

Genes (45): MRC2, ACTG1, CCNL1, PSMA7, ETS2, OLFML3, AP2M1, TMA7, CTNNB1, KTN1, MTLN, DDIT4, SRSF10, CXCR4, MMP14, NME3, TGM2, PNRC1, MT-ND4L, CCNI, GSTM3, TBCA, PRRX1, KANK2, APP, NHERF2, MYADM, UBE2E3, CDC42, FAM133B, BSG, BANF1, LAMB2, SLC25A37, PLOD2, ACSL4, CLEC11A, RRBP1, RBMS3, FKBP10, NDUFB1, KLF9, CRIP2, SRSF3, SNRPD2
Column: EMIDDT-25-9-710_SD1.pdf-20-RPL28

Genes (45): HP1BP3, NFE2L2, PEBP1, WTAP, PBX1, FARP1, FAM20C, RAB34, SPATS2L, H1-0, NFKBIZ, RPS2, DENND2B, H2AJ, PLAAT4, PPDPF, DNAJB4, EPAS1, SET, CLMP, GOLIM4, GNG5, HSPE1, EHD2, NENF, WASF2, TPM4, RNASEK, ATP5MC2, NID1, RTL8C, HCLS1, ANGPTL2, CALM1, EEF1A1, ANXA2, WLS, UBB, GGT5, EVA1B, DKK3, HNRNPDL, SRP14, SEC62, C11orf58
Column: EMIDDT-25-9-710_SD1.pdf-21-PHACTR2

Genes (45): MORF4L1, HSBP1, PPIA, CD59, CCDC71L, SDC2, TGFB1I1, EPHX1, EFEMP2, SGCB, PRKG1, SRRM2, PKM, REXO2, PRSS23, HSPA8, ATP5PD, TUBB, MAPK10, TM4SF1, RBPMS, PRKAR2B, RHOA, STAT2, VCL, DYNLL1, FXYD1, BTF3, POLR2L, LDHA, CAVIN1, TOMM7, CTLA4, RPS26, CSRP1, PLEKHA5, SLA, SEC11A, PCDH18, ATOX1, MRPS21, CAV2, MYL12B, EMID1, AXL
Column: EMIDDT-25-9-710_SD1.pdf-22-LHFPL6

Genes (44): TMEM14C, THBS1, MXRA8, CALM2, FHL1, IFITM1, LAMC1, NDUFC1, C12orf57, CALU, LOXL2, B4GALT1, C2, EDIL3, COMMD6, SERPINB6, SOD2, MICOS10, MIF, TSPAN4, DNAJA1, SEM1, GSN, SUMO2, AOPEP, PPP1R15A, NDUFS5, VMP1, FBN1, CXCL12, PPIC, KRT10, DDR2, MAP1LC3A, COXFA4, PALLD, TRPA1, SPRY1, TRA2A, IL7R, ARID5B, SNX3, SRGN, PFN1
Column: EMIDDT-25-9-710_SD1.pdf-23-GZMB

Genes (45): NR4A1, SPARCL1, PXDN, NFIA, RRAS, SLC38A2, BGN, HNRNPU, AHI1, ADAMTS1, RGS1, QSOX1, EMP3, F2R, FERMT2, TCEAL9, PLAU, EPB41L2, CSRP2, IFI27, STAT3, FTH1, FUS, SOCS3, ENTPD1, ICOS, TCEAL4, CYTIP, MT-CO1, VCAN, GPR183, NFIC, RHOC, TIMP2, ARGLU1, LPP, DST, PKIG, DNAJB1, RPS4Y1, MGST3, CAVIN3, IL6ST, TLE4, TCF4
Column: EMIDDT-25-9-710_SD1.pdf-24-MXRA5

Genes (44): BMP4, CD151, COL14A1, NR2F1, COL4A1, HES1, PHLDA2, SPON2, ID1, IL1R1, AEBP1, GADD45B, TSC22D1, IRF1, PPP1R14A, ADH1B, LRP1, BIRC3, PMP22, FOSB, TGFBI, TNC, ZFP36L2, PROCR, COX7A1, GNG11, PDGFRB, HNRNPH1, COL5A1, GEM, COL18A1, IGFBP6, PDPN, CNN3, GBP5, CRISPLD2, COL12A1, NUPR1, RAB13, FSTL1, PDLIM1, PTMS, RHOH, NBL1
Column: EMIDDT-25-9-710_SD1.pdf-25-YBX3

Genes (36): RND3, CEBPB, S100A4, S100A10, PLK2, LGALS3, C3, PHLDA1, ACTA2, CXCL1, KLF2, VIM, CCDC80, TUBA1A, CST3, HSPB1, FGF7, ZFP36L1, S100A6, ADIRF, JUN, CYGB, ID3, COL5A2, ATF3, CFH, SOD3, FOS, CXCL14, ITGB1, IER3, CTSC, LGALS1, TIMP1, TCF21, CD81
Column: EMIDDT-25-9-710_SD1.pdf-26-RBP1

Paper: PMC12376109
